Paper: PMC8343164 (part 3 of 6)
Gene lists read by software from the paper's tables and supplementary files (Rummagene). Names were converted to human gene symbols, whatever the organism studied; row order is not kept.

Column: mmc13.xlsx-13-14_PCW-gene
Caption: Multimedia component 13
Genes (1629): A2M A4GALT ABCA8 ABCC9 ABCG1 ABCG2 ABI3 ABI3BP ABLIM1 ABRACL ACAN ACE ACKR3 ACKR4 ACP5 ACSL1 ACTA2 ACTC1 ACTG2 ACYP1 ADAM12 ADAM15 ADAMTS1 ADAMTSL4 ADGRF1 ADGRF5 ADGRG1 ADGRG6 ADGRL4 ADIRF ADM ADRA2A ADRB2 AFAP1L1 AGR2 AGR3 AGRN AHSP AIF1 AIG1 AIPL1 AKAP12 ALAS2 ALCAM ALDH1A1 ALDH1A2 ALDH1A3 ALDH3A1 ALDH7A1 ALOX5 ALOX5AP ALPL ALX1 AMER2 ANGPT1 ANGPTL1 ANGPTL4 ANK2 ANKH ANKRD29 ANLN ANXA1 ANXA2R ANXA3 AP1M2 AP1S2 APLN APLNR APOA1 APOBEC3A APOC1 APOD APOE APOLD1 AQP1 AQP3 AQP5 ARC AREG ARHGAP11A ARHGAP15 ARHGAP18 ARHGAP30 ARHGAP9 ARHGDIB ARHGEF15 ARK2C ARL4A ARL4C ARL4D ARL6IP1 ARPC1B ARRDC1 ART3 ASAH1 ASCL2 ASF1B ASPA ASPG ASPM ASPN ASS1 ATAD2 ATF3 ATP12A ATP1A3 ATP1B1 ATP1B2 ATP1B3 ATP5MC2 AURKA AURKB AVPI1 B3GNT3 B4GALT5 BAG1 BAIAP2 BAMBI BARX2 BBLN BBOX1 BCAM BCAN BCAS1 BCHE BCL11A BCL6B BDNF BEX1 BEX2 BEX3 BHLHE40 BICDL2 BIK BIRC5 BIRC7 BLNK BLVRB BMP4 BMP5 BMP7 BNC2 BNIP3 BNIPL BPGM BST2 BTF3 BTG2 BUB1 BUB1B C11orf96 C19orf33 C1GALT1 C1QA C1QB C1QC C1QL1 C1QTNF3 C1orf105 C1orf115 C1orf116 C1orf54 C2 C21orf58 C2CD4B C3 C3AR1 C5AR1 C6orf132 CA10 CA12 CA14 CA2 CA3 CACNB4 CADM1 CADM2 CALCRL CALM2 CAMK2N1 CAPG CAPNS2 CAPS CARD16 CASP4 CAST CAV1 CAV2 CAVIN2 CBLN2 CCBE1 CCDC102B CCDC3 CCDC34 CCDC51 CCDC68 CCDC80 CCER2 CCK CCL2 CCL20 CCL21 CCL26 CCL3 CCL4 CCL5 CCM2L CCN1 CCN2 CCNA2 CCNB1 CCNB2 CCND1 CCNE2 CD14 CD163 CD24 CD300A CD34 CD36 CD37 CD44 CD48 CD53 CD55 CD68 CD69 CD7 CD74 CD82 CD83 CD86 CD9 CD93 CDC20 CDC25B CDC45 CDC6 CDCA2 CDCA3 CDCA4 CDCA5 CDCA8 CDH1 CDH19 CDH2 CDH3 CDH5 CDK1 CDKN1A CDKN1C CDKN2A CDKN2B CDKN2C CDKN2D CDKN3 CDT1 CEACAM6 CEBPD CELSR1 CENPA CENPE CENPF CENPH CENPK CENPM CENPN CENPU CENPW CEP152 CEP55 CEP72 CES1 CETP CFB CFD CFI CHCHD6 CHD7 CHGB CHI3L1 CHRNA3 CHST1 CHST9 CIB2 CIP2A CKAP2 CKAP2L CKB CKM CKS1B CKS2 CLDN1 CLDN10 CLDN3 CLDN4 CLDN5 CLDN6 CLDN7 CLEC14A CLEC2B CLEC3A CLEC3B CLIC1 CLIC3 CLSPN CLU CMTM8 CNN1 CNTN2 CNTNAP2 COL15A1 COL17A1 COL18A1 COL20A1 COL21A1 COL26A1 COL4A1 COL4A2 COL4A3 COL4A4 COL4A5 COL5A3 COL7A1 COL8A1 COL8A2 COL9A1 COL9A3 COMT CORO1A COTL1 COX5B COXFA4L2 COXFA4L3 CP CPVL CRABP1 CRACDL CRACR2B CRB3 CREB5 CREM CRIM1 CRIP1 CRIP2 CRISPLD2 CRLF1 CRMP1 CRX CRYAB CRYBB2 CRYBG1 CRYGD CRYL1 CSF1R CSF2RA CSGALNACT1 CSRNP1 CSRP1 CSRP2 CST6 CTHRC1 CTSB CTSC CTSS CTSV CXADR CXCL1 CXCL12 CXCL14 CXCL16 CXCL17 CXCL2 CXCL3 CXCL8 CXCR4 CXXC5 CYB5A CYBB CYP1A1 CYP1A2 CYP1B1 CYP26A1 CYP26B1 CYP2W1 CYTH4 CYTIP CYTL1 DACH1 DAPL1 DBI DCAF12 DCDC1 DCT DCXR DDIT4 DDR1 DDT DEFB1 DEGS2 DEK DEPDC1 DEPP1 DES DGKB DHFR DHRS3 DHRS9 DIAPH3 DIPK2B DKK3 DLGAP5 DLK1 DLK2 DLL4 DLX1 DLX2 DLX3 DLX4 DMD DMKN DMRTA2 DMTN DNAJA4 DNAJB1 DNAJB4 DNASE1L3 DOK2 DPT DPYSL3 DSC2 DSC3 DSG1 DSG2 DSG3 DSP DST DSTN DTL DTYMK DUSP1 DUSP14 DUSP2 DUSP23 DUSP5 DUSP6 DUT DYSF E2F1 EBF1 ECHDC2 ECM1 ECRG4 ECSCR ECT2 EDN2 EFCAB14 EFEMP1 EFHD1 EFHD2 EFNA1 EFNB2 EGFL6 EGFL7 EGFLAM EGFR EGR1 EGR3 EHF ELAVL3 ELAVL4 ELF3 ELK3 ELN ELP4 EMC9 EMCN EMP1 EMP2 EMX2 ENC1 ENG ENO1 ENPP2 ENTPD1 EPAS1 EPB42 EPCAM EPHA2 EPHB1 EPHB6 EPHX1 EPS8L1 EPS8L2 ERBB3 ERICH5 ESAM ESCO2 ETHE1 EVA1A EVPL EZH2 EZR F11R F3 FABP3 FABP5 FABP7 FAM110D FAM111B FAM13C FAM162A FAM181B FAM20A FAM241A FAM3D FAM43A FAT3 FBLN1 FBLN2 FBXO5 FCER1G FCGR1A FCGR2A FCGR3A FECH FEN1 FGD6 FGF18 FGF9 FGFBP1 FGFR2 FGFR3 FHL1 FHL2 FIGN FILIP1 FILIP1L FLNB FLRT3 FLT1 FLT4 FMN1 FMO1 FOLR2 FOS FOSB FOXC1 FOXC2 FOXD3 FOXF2 FOXL2 FOXM1 FPR1 FRAS1 FRMD4B FRZB FST FTH1 FUT3 FXYD1 FXYD3 G0S2 GABRB3 GABRP GADD45A GADD45B GADD45G GAL GALNT3 GAP43 GAPDH GAS2L3 GASK1B GATA2 GBP1 GBP2 GCHFR GDF10 GDF15 GEM GFRA1 GFRA2 GFRA3 GGH GGT5 GGT6 GIMAP1 GIMAP2 GIMAP4 GIMAP6 GIMAP7 GINS2 GIPC1 GJA4 GJB2 GJB3 GJB6 GLIPR1 GLRX GLRX5 GLUL GMDS GMFG GMNN GMPR GNA15 GNAO1 GNB3 GNG11 GNG4 GPC3 GPC4 GPM6B GPNMB GPR143 GPR146 GPR160 GPR17 GPR34 GPR65 GPR87 GPRC5A GPRC5C GRB7 GREM2 GRHL1 GRHL3 GRIA4 GRID2 GRP GSN GSTP1 GTSE1 GUCY1A1 GUCY1A2 GYPA GYPB H1-2 H1-3 H1-5 H2AC25 H2AC6 H2AJ H2AX H2AZ1 H2AZ2 H3-3B H4C3 HAND2 HAPLN1 HAVCR2 HBA1 HBA2 HBB HBEGF HBG1 HBG2 HBM HBQ1 HBZ HCAR2 HCAR3 HCST HEBP2 HELLS HEMGN HERPUD1 HES1 HES2 HES4 HES5 HES6 HEY1 HHEX HIGD2A HINT1 HJURP HLA-A HLA-B HLA-C HLA-DMA HLA-DMB HLA-DPA1 HLA-DPB1 HLA-DQB1 HLA-DRA HLA-DRB1 HLA-E HLX HMBS HMGA1 HMGB2 HMGB3 HMGN2 HMGN3 HMMR HMOX1 HMX1 HOPX HPGD HPGDS HS3ST1 HS3ST6 HSBP1L1 HSD17B2 HSD17B6 HSP90AA1 HSPA1A HSPA1B HSPA2 HSPA5 HSPA6 HSPB1 HSPB2 HSPB6 HSPE1 HSPG2 HSPH1 ICAM1 ICAM2 ICAM4 ID1 ID3 ID4 IER2 IER3 IFITM1 IGF1 IGFBP3 IGFBP4 IGFBP5 IGFBP6 IGFBP7 IGSF21 IL11RA IL18 IL1A IL1B IL1R1 IL1RN IL32 IL33 IL3RA INA INSC IQGAP2 IQGAP3 IRAG1 IRF1 IRF6 IRF8 ISG15 ISYNA1 ITGA1 ITGA2 ITGA6 ITGB2 ITGBL1 ITIH5 ITPR2 JAG2 JAM2 JPT1 JUN JUNB JUND JUP KANK3 KAZN KCNE4 KCNG1 KCNH2 KCNIP4 KCNJ13 KCNJ2 KCNJ8 KCNMB1 KCNS3 KHDRBS3 KIF11 KIF14 KIF15 KIF18A KIF20A KIF20B KIF21A KIF22 KIF23 KIF2C KIF4A KIF5C KIFC1 KIT KLC3 KLF10 KLF2 KLF4 KLF5 KLF6 KLHL14 KNL1 KNSTRN KPNA2 KREMEN2 KRT1 KRT12 KRT13 KRT14 KRT15 KRT16 KRT17 KRT18 KRT19 KRT23 KRT3 KRT4 KRT5 KRT7 KRT78 KRT8 KRTCAP3 KTN1 L1CAM LAD1 LAMA3 LAMA4 LAMA5 LAMB3 LAMB4 LAMP5 LAPTM5 LAT2 LCN2 LCP1 LCP2 LEPR LGALS3 LGALS3BP LGALS7 LGALS7B LGALS9 LGI4 LHX2 LIFR LIPH LITAF LLGL2 LMNA LMNB2 LMO2 LMO4 LMOD1 LPCAT2 LRATD1 LRRC32 LRRC39 LRRFIP1 LSP1 LSR LST1 LTBP2 LUZP2 LXN LY6D LY6E LY6H LY86 LY96 LYL1 LYN LYPD2 LYPD3 LYPD6B LYVE1 LYZ MAB21L1 MAB21L4 MACC1 MAD2L1 MADCAM1 MAF MAFB MAFF MAGI3 MAL MAL2 MALL MAN1A1 MAP1B MAP3K8 MAPRE2 MAPT MARVELD3 MAT2A MATN4 MCAM MCM3 MCM5 MCM7 MCUB MECOM MEF2C MEIS1 MEIS2 MELK MET METRN METRNL MFAP5 MFNG MGARP MGP MGST1 MGST2 MIA MIB2 MIDN MIEN1 MIS18BP1 MISP MITF MKI67 MKNK2 MLANA MLPH MMP11 MMP15 MMRN1 MMRN2 MND1 MNDA MOXD1 MPEG1 MPP1 MPPED1 MPZ MPZL2 MRC1 MRPL14 MRPL33 MRPS6 MS4A4A MS4A6A MS4A7 MSI1 MSLN MSR1 MT1X MT2A MUC1 MUC15 MUC16 MUC20 MUC4 MXD3 MYADM MYBL2 MYC MYCL MYCT1 MYH11 MYH14 MYH9 MYL11 MYL4 MYL9 MYLK MYO5C MYO6 MYOCD MYOT MZT1 NACA NBEAL2 NBL1 NCAM1 NCAM2 NCAPD2 NCAPG NCCRP1 NCF1 NCF2 NCF4 NCKAP1L NCOA7 NDC80 NDFIP2 NDNF NDRG1 NDRG2 NEB NECTIN1 NECTIN4 NEDD9 NEFM NEK2 NELL2 NEURL1B NEUROD1 NEXN NFASC NFKBIA NFKBID NGFR NHERF1 NHERF2 NHSL3 NKAIN4 NLRP3 NMU NNAT NOG NOL3 NOS3 NOSTRIN NOTCH1 NOTCH3 NOTCH4 NOVA1 NOVA2 NPNT NPR1 NPR3 NPW NPY NPY1R NQO1 NR2F1 NR2F2 NR4A1 NR4A2 NR4A3 NRL NRN1 NRP2 NRXN1 NSG1 NTN4 NTRK2 NTS NUF2 NUP93 NUSAP1 OCIAD2 OCLN ODC1 OLFM1 OLFM2 OLFML2A OLFML2B OLR1 OMD ORC6 OSR2 OTUD1 OTX1 OTX2 P3H2 PAFAH1B3 PALMD PAMR1 PARM1 PARVG PAWR PAX3 PAX6 PBK PCBP2 PCBP4 PCDH12 PCDH17 PCDH7 PCLAF PCNA PCP4 PCSK1N PCSK2 PDCD4 PDE2A PDGFA PDGFB PDLIM1 PDLIM3 PDLIM4 PDLIM7 PDPN PECAM1 PENK PERP PFDN5 PGF PGM2L1 PHACTR2 PHLDA1 PHLDA2 PHLDA3 PHOSPHO1 PHYHIPL PI16 PIEZO2 PIGR PIM1 PIM3 PIMREG PIP5K1B PIR PITX1 PITX2 PKMYT1 PKP1 PKP3 PLAAT3 PLAAT4 PLAC8 PLAC9 PLAT PLAU PLAUR PLCB4 PLD4 PLEK PLEKHA4 PLEKHA5 PLK1 PLK2 PLN PLP1 PLP2 PLPP2 PLTP PLVAP PLXDC2 PLXNB1 PLXND1 PMAIP1 PMEL PMEPA1 PMP2 PNP PODXL POLR2A POLR2J3 PON2 POSTN POU6F2 PPDPF PPL PPP1R12B PPP1R13L PPP1R14A PPP1R14B PPP1R14C PPP1R15A PPP1R1B PRC1 PRCP PRDM1 PRDM6 PRIMA1 PRKCH PROCR PRPH PRR11 PRR15L PRRG4 PRSS12 PRSS22 PRSS8 PSAT1 PSCA PSMB8 PSMB9 PSME1 PSRC1 PTGDS PTGER2 PTGER4 PTGES PTGS2 PTMA PTN PTPRB PTPRC PTPRF PTPRZ1 PTTG1 PTX3 PWWP2B PYGL RAB11FIP1 RAB13 RAB25 RAB38 RAC2 RACGAP1 RAD51AP1 RAMP2 RAMP3 RAP2B RAPGEF5 RARB RARRES1 RARRES2 RASGEF1B RASGEF1C RASGRP3 RASL11A RASL11B RASSF4 RASSF7 RAX RBIS RBM38 RBM47 RBP1 RBP4 RBP7 RBPMS RCVRN RDH10 REL RELN RERG RETN RETREG1 RGCC RGMA RGS16 RGS2 RGS20 RGS5 RHOB RHOV RIC3 RIPK4 RMI2 RNASE1 RNASE6 RNF17 ROBO4 RORB RPL11 RPL12 RPL18 RPL26 RPL29 RPL30 RPL34 RPL36AL RPL5 RPL7A RPL8 RPS12 RPS13 RPS19 RPS23 RPS27A RPS3 RPS4X RPS7 RPSA RRAD RRM1 RRM2 RSPO2 RSPO4 RTN1 RUNDC3A RXRG S100A1 S100A10 S100A11 S100A14 S100A16 S100A2 S100A4 S100A6 S100A8 S100A9 S100B S100P S1PR1 SACK1A SACK1D SAMD11 SAMHD1 SAMSN1 SAPCD2 SAT1 SBSPON SCARA3 SCARA5 SCARF1 SCCPDH SCEL SCG3 SCG5 SCGB2A1 SCGB3A1 SCN7A SCRG1 SDC1 SDC4 SELE SELENOK SELENOP SEMA3B SEMA3C SEMA3D SEMA3E SEMA3G SERPINA1 SERPINB1 SERPINB2 SERPINB5 SERPINE2 SERPINI1 SERTAD1 SFN SFRP1 SFRP2 SFRP4 SGCG SGO1 SGO2 SH2D3C SH3BP4 SH3YL1 SHANK3 SHCBP1 SHE SHISA9 SINHCAF SIX3 SLC12A2 SLC15A3 SLC18A2 SLC20A1 SLC24A5 SLC25A37 SLC25A39 SLC25A4 SLC25A5 SLC29A1 SLC2A1 SLC2A3 SLC34A2 SLC35F1 SLC38A1 SLC38A11 SLC38A2 SLC40A1 SLC43A2 SLC44A4 SLC45A2 SLC4A1 SLC5A3 SLC6A15 SLC7A5 SLC7A8 SLC8A1 SLCO2B1 SLCO3A1 SLITRK2 SLITRK6 SLMAP SLPI SMAGP SMC2 SMC4 SMDT1 SMIM22 SMIM5 SMOC1 SNCA SNCG SOCS1 SOCS2 SOCS3 SOD3 SORBS1 SORBS2 SORCS1 SOSTDC1 SOX10 SOX15 SOX17 SOX18 SOX2 SOX4 SOX6 SOX7 SOX8 SPARCL1 SPC24 SPC25 SPDL1 SPI1 SPINT1 SPINT2 SPNS2 SPOCK1 SPON2 SPP1 SPRR1B SPRR3 SPRY1 SQSTM1 SRGN ST14 ST3GAL4 ST3GAL6 ST6GALNAC1 STAB1 STAP2 STARD10 STARD13 STC1 STEAP4 STK32A STMN1 STMN2 STMN4 STOM STON2 STOX2 STRADB STXBP2 STXBP6 SULF1 SULT1C4 SULT1E1 SULT2B1 SUN2 SVBP SVIP SYNE2 SYNGR2 SYNPO2 SYP SYT1 SYT4 SYT8 SYTL1 SYTL2 TAC1 TACC2 TACC3 TACSTD2 TAGLN TAGLN2 TAGLN3 TBX1 TC2N TCF19 TCIM TECR TEK TES TESC TFAP2A TFAP2B TFAP2C TFF3 TFPI TFPI2 TGFB2 TGFBR2 TGFBR3 TGIF1 TGM2 THBD THBS4 THEMIS2 THRB THSD1 THSD4 THSD7A TIE1 TIMP3 TINAGL1 TINCR TJP3 TK1 TKT TLCD3B TLE4 TM4SF1 TM4SF18 TMC4 TMC5 TMCC2 TMEM100 TMEM123 TMEM176A TMEM176B TMEM184A TMEM255B TMEM256 TMEM40 TMEM54 TMEM59L TMEM88 TMEM98 TMIGD3 TMOD1 TMPRSS4 TMSB15A TMSB4X TNC TNFAIP3 TNFAIP6 TNFRSF12A TNFRSF14 TNFRSF1B TNFSF10 TNFSF9 TNMD TNNC1 TNNI1 TNNI2 TNNT1 TNNT3 TNXB TOB1 TOP2A TOX3 TP63 TP73 TPD52 TPD52L1 TPH1 TPM1 TPM2 TPPP3 TPX2 TRAF4 TREM2 TRIM16 TRIM29 TRIM36 TRIM58 TRIP13 TROAP TRPM1 TRPM3 TSHZ2 TSPAN1 TSPAN10 TSPAN12 TSPAN18 TSPAN2 TSPAN6 TSTD1 TTC9 TTK TTLL7 TTR TTYH1 TUBA1A TUBA1B TUBA1C TUBA4A TUBB TUBB2A TUBB2B TUBB4B TUBB6 TXNIP TYMP TYMS TYR TYROBP TYRP1 UACA UBE2C UBE2S UBE2T UCHL1 UCP2 UHRF1 UPK1B UPK2 UPP1 UQCRH USHBP1 VAMP5 VAMP8 VEGFD VGLL1 VIT VSIG2 VSIG4 VSIR VSNL1 VTCN1 VWA1 VWF WAS WDR76 WEE1 WFDC2 WFS1 WIF1 WNK2 WNT10A WNT16 WNT2B WNT3 WNT4 WNT6 WNT7B XBP1 XKR4 YBX3 ZC3H12A ZDHHC14 ZEB2 ZFAND2A ZFP36 ZFP36L1 ZFP36L2 ZNF331 ZNF385D ZNF503 ZNF536 ZNF750 ZWINT

Column: mmc13.xlsx-16_PCW-gene
Caption: Multimedia component 13
Genes (1564): A2M A4GALT ABCA8 ABCC9 ABCG1 ABI3 ABI3BP ABLIM1 ABRACL ACAN ACE ACKR3 ACKR4 ACP5 ACTA2 ACTC1 ACTG2 ADAM15 ADCY4 ADD3 ADGRF1 ADGRF5 ADGRG1 ADGRG6 ADGRL4 ADIRF ADM ADRA2A ADRB2 AFAP1L1 AGR2 AGRN AGTRAP AHNAK2 AHSP AIF1 AKAP12 ALAS2 ALCAM ALDH1A1 ALDH1A3 ALDH3A1 ALOX5 ALOX5AP ALX1 ANGPT1 ANGPT2 ANGPTL1 ANGPTL4 ANK2 ANKRD18A ANKRD29 ANKRD37 ANLN ANOS1 ANXA1 ANXA2R ANXA3 AOAH AOC3 AP1M2 AP2S1 APCDD1 APLNR APOBEC3A APOC1 APOD APOE APOLD1 AQP1 AQP3 AQP5 AREG ARHGAP11A ARHGAP15 ARHGAP18 ARHGAP29 ARHGDIB ARHGEF12 ARHGEF28 ARID3A ARL4A ARL4C ARL4D ARL6IP1 ARPC1A ARPC1B ASAH1 ASB2 ASCL2 ASF1B ASGR1 ASPA ASPG ASPM ASPN ATAD2 ATAD5 ATF3 ATP12A ATP1A2 ATP1B1 ATP1B3 ATP5F1E AURKA AURKB AVPI1 AVPR1A B2M B3GNT8 B4GALT5 BAG1 BAG3 BAIAP2 BARX2 BATF BBOX1 BCAM BCAN BCAP31 BCAS1 BCHE BCL11A BCL6 BCL6B BEX2 BHLHE40 BICDL2 BID BIK BIN2 BIRC3 BIRC5 BIRC7 BLVRB BMP4 BMP7 BNC2 BNIP3 BNIPL BPGM BST2 BTG1 BTG2 BTK BUB1 BUB1B C11orf96 C15orf62 C19orf33 C1GALT1 C1QA C1QB C1QC C1QL1 C1QTNF3 C1R C1orf115 C1orf116 C1orf162 C1orf54 C20orf204 C2CD4B C3 C3AR1 C5AR1 C6orf132 CA12 CA14 CADM1 CADM3 CALCRL CALHM6 CALM2 CALML5 CAMK2N1 CAPG CAPN3 CAPNS2 CAPS CARD16 CASP4 CAST CAV1 CAV2 CAVIN2 CBLN2 CCDC102B CCDC3 CCDC34 CCDC51 CCDC80 CCDC85B CCL14 CCL2 CCL3 CCL4 CCL4L2 CCL5 CCN1 CCN2 CCNA2 CCNB1 CCNB2 CCND1 CD14 CD151 CD2 CD200 CD24 CD300A CD320 CD34 CD36 CD37 CD40 CD44 CD48 CD52 CD53 CD55 CD68 CD69 CD7 CD74 CD82 CD83 CD9 CD93 CD96 CDC20 CDC25B CDC45 CDCA3 CDCA4 CDCA5 CDCA8 CDH1 CDH19 CDH2 CDH3 CDH5 CDK1 CDKN1A CDKN1C CDKN2A CDKN2B CDKN2C CDKN2D CDKN3 CDT1 CEACAM6 CEBPA CEBPD CELSR2 CEMIP2 CENPA CENPE CENPF CENPH CENPK CENPM CENPN CENPU CENPW CEP55 CEP72 CFD CFH CFI CH25H CHD7 CHEK1 CHI3L1 CHMP1B CHP2 CHST9 CIB1 CIP2A CISD1 CITED4 CKAP2 CKAP2L CKB CKS1B CKS2 CLCA2 CLCF1 CLDN1 CLDN3 CLDN4 CLDN5 CLDN7 CLEC14A CLEC2B CLEC3B CLEC7A CLIC1 CLIC3 CLMB CLSPN CLU CMTM5 CMTM7 CMTM8 CNMD CNN1 CNTN4 CNTNAP3B COCH COL10A1 COL15A1 COL17A1 COL18A1 COL21A1 COL28A1 COL3A1 COL4A1 COL4A2 COL5A3 COL7A1 COL8A2 COL9A1 COL9A2 COL9A3 COMT CORO1A COTL1 COX4I2 COXFA4L2 COXFA4L3 CPNE2 CPNE5 CPVL CRABP1 CRACR2B CRB3 CREB5 CREM CRIM1 CRIP1 CRIP2 CRLF1 CRMP1 CRYAB CRYBG1 CSF1R CSF2RA CSGALNACT1 CSRNP1 CSRP1 CSRP2 CST7 CSTB CTDSPL CTHRC1 CTSB CTSC CTSH CTSL CTSS CTSV CTSW CTTNBP2 CXADR CXCL12 CXCL14 CXCL17 CXCL2 CXCL8 CXCR4 CXXC5 CYB5A CYGB CYP1A1 CYP1A2 CYP1B1 CYP26B1 CYP2W1 CYP4B1 CYTIP CYTL1 DAAM1 DAPL1 DBF4 DBI DCDC1 DCPS DCT DCTPP1 DCXR DDIT4 DDR1 DEFB1 DEGS2 DENND2C DENND3 DEPDC1 DEPP1 DGKH DHFR DHRS3 DIAPH3 DIPK2B DLGAP5 DLK1 DLK2 DLL1 DLL4 DLX4 DMKN DMRTA2 DMTN DNAJA4 DNAJB1 DNAJB4 DNASE1L3 DOCK2 DOCK5 DOCK6 DOCK9 DOK2 DPT DPYSL3 DSC2 DSC3 DSG1 DSG2 DSG3 DSP DST DSTN DTL DTYMK DUSP1 DUSP14 DUSP2 DUSP23 DUSP4 DUSP5 DUSP6 DUT DYNC1I1 DYSF E2F1 EBF1 ECE1 ECHDC2 ECM1 ECRG4 ECSCR ECT2 EDN1 EDN2 EDNRB EFEMP1 EFHD2 EFNA1 EFNB2 EGFL6 EGFL7 EGFLAM EGFR EGLN3 EGR1 EHF ELF3 ELK3 ELN EMCN EMP1 EMP2 ENC1 ENG ENPEP ENTPD1 EPAS1 EPCAM EPHA2 EPHX1 EPPK1 EPS8 EPS8L1 EPS8L2 ERBB3 ERBB4 ERICH5 ERO1A ESAM ESCO2 ETHE1 EVI2B EVPL EZH2 EZR F10 F3 FA2H FABP3 FABP4 FABP5 FADS3 FAM111B FAM13C FAM162B FAM167B FAM180A FAM241A FAM3D FAM43A FBLN1 FBN1 FBXO5 FCER1G FCGR1A FCGR2A FCGR3A FEN1 FGD4 FGF18 FGF7 FGFBP1 FGFR3 FGL2 FIBIN FILIP1 FILIP1L FKBP1A FLRT3 FLT1 FLT4 FMO1 FMO2 FOLR2 FOS FOSB FOSL2 FOXL2 FOXM1 FOXQ1 FPR1 FRAS1 FRMD4B FRZB FSCN1 FST FSTL1 FTH1 FXYD3 FXYD6 FYB1 GABRA2 GADD45A GADD45B GADD45G GALNT15 GALNT16 GALNT3 GAP43 GAPDH GAS1 GAS2L3 GASK1B GATA2 GATM GBP1 GCHFR GCNT2 GDF15 GEM GFRA1 GFRA2 GGH GGT5 GGT6 GIMAP1 GIMAP4 GIMAP6 GIMAP7 GINS2 GIPC1 GJB2 GJB6 GLIPR1 GLIS1 GLUL GMFG GMNN GMPR GNA15 GNAI2 GNG11 GNG4 GOLM1 GPC3 GPIHBP1 GPM6B GPNMB GPR143 GPR146 GPR183 GPR65 GPRC5A GPRC5C GPRIN3 GRB10 GREM2 GRIA4 GRID2 GRN GRP GSN GSTO1 GSTP1 GTSE1 GUCY1A1 GUCY1A2 GUK1 GULP1 GYPA GYPB GYPC H1-1 H1-2 H1-3 H1-5 H2AX H2AZ1 H2AZ2 H3-3B H3C8 H4C3 HAPLN1 HAVCR2 HBA1 HBA2 HBB HBEGF HBG1 HBG2 HBM HBQ1 HBZ HCAR2 HCAR3 HCST HELLS HEMGN HES1 HES2 HES4 HES5 HES6 HHEX HIC1 HID1 HIGD1B HILPDA HINT1 HJURP HLA-A HLA-B HLA-C HLA-DMA HLA-DMB HLA-DPA1 HLA-DPB1 HLA-DQA1 HLA-DQA2 HLA-DQB1 HLA-DRA HLA-DRB1 HLA-DRB5 HLA-E HLX HMBS HMCN2 HMGA1 HMGB2 HMGB3 HMGN2 HMGN3 HMMR HMOX1 HOMER3 HOPX HPCAL1 HPGD HPGDS HRAS HRK HS3ST1 HS3ST6 HSBP1L1 HSD17B11 HSD17B2 HSD17B8 HSP90AA1 HSPA1A HSPA1B HSPA6 HSPA8 HSPB1 HSPB3 HSPD1 HSPE1 HSPG2 HSPH1 HTATIP2 HTRA1 HTRA3 HYAL2 ICAM1 ICAM2 ID1 ID3 ID4 IER2 IER3 IER5 IFI27 IFI6 IFITM1 IGF1 IGFBP3 IGFBP4 IGFBP5 IGFBP6 IGFBP7 IKZF1 IL10RA IL18 IL1B IL1R1 IL1RN IL32 IL33 IL33R IL3RA INPP5D IPO11 IQGAP3 IRAG2 IRF1 IRF6 IRF8 ISG15 ISG20 ISYNA1 ITGA1 ITGA2 ITGA5 ITGA6 ITGA7 ITGB2 ITGBL1 ITIH5 ITM2A JAG1 JAG2 JAM2 JCAD JPT1 JUN JUNB JUP KANK3 KAZN KCNE4 KCNJ13 KCNJ2 KCNJ8 KCNMB1 KDR KHDRBS3 KIF11 KIF14 KIF15 KIF18A KIF20A KIF20B KIF21A KIF22 KIF23 KIF2C KIF4A KIF5C KIFC1 KIT KLC3 KLF10 KLF13 KLF2 KLF3 KLF4 KLF5 KLF6 KLHL14 KLHL5 KLRD1 KNL1 KNSTRN KPNA2 KREMEN2 KRT1 KRT12 KRT13 KRT14 KRT15 KRT16 KRT17 KRT18 KRT19 KRT23 KRT3 KRT4 KRT5 KRT8 KRTCAP3 KTN1 L1CAM LAD1 LAIR1 LAMA3 LAMA4 LAMA5 LAMB3 LAMB4 LAMP5 LAPTM5 LAT2 LCN2 LCP1 LEPR LGALS3 LGALS3BP LGALS7 LGALS7B LGALS9 LGMN LIF LIMS1 LIPA LIPH LITAF LLGL2 LMCD1 LMNA LMNB2 LMO2 LMO4 LMOD1 LPAR6 LPCAT2 LRATD1 LRMDA LRRC32 LRRFIP1 LRRN4CL LSR LST1 LTB LTC4S LUZP2 LXN LY6D LY6E LY6H LY86 LY96 LYL1 LYN LYPD1 LYPD2 LYPD3 LYPD6B LYVE1 LYZ MAB21L1 MAB21L4 MACC1 MAD2L1 MADCAM1 MAF MAFB MAFF MAGI1 MAL MAL2 MALL MAMDC2 MAN1A1 MAP3K8 MAP4K2 MARCKSL1 MARVELD3 MAT2A MATK MATN4 MB MCAM MCF2L MCM7 MCTP1 MCUB MECOM MEF2C MEGF6 MEIS1 MEIS2 MELK MEOX1 MEOX2 METRN METRNL MFAP5 MFNG MFSD12 MGARP MGP MGST1 MGST2 MIB2 MIDN MIS18BP1 MISP MITF MKI67 MKNK2 MLANA MLPH MMP11 MMRN1 MMRN2 MND1 MNDA MOXD1 MPG MPP7 MPZ MPZL2 MRC1 MRPL33 MS4A4A MS4A6A MS4A7 MSLN MSN MSR1 MT-CO1 MT-CO2 MT1X MT2A MTUS1 MUC1 MUC15 MUC16 MUC20 MUC22 MUC4 MXD3 MYBL1 MYBL2 MYC MYCT1 MYH10 MYH11 MYH14 MYH9 MYL4 MYL9 MYLK MYO1B MZT1 NABP1 NAMPT NBEAL2 NBL1 NCAM2 NCAPD2 NCAPG NCF1 NCF2 NCF4 NCOA7 NCOR2 NDC80 NDNF NDRG1 NDRG2 NDUFS7 NECTIN1 NECTIN2 NECTIN4 NEDD9 NEK2 NELL2 NETO2 NEURL1B NFE2L3 NFKBIA NFKBID NFKBIZ NHERF1 NHSL3 NID1 NID2 NINJ1 NKAIN4 NKD1 NNAT NNMT NOL3 NOSTRIN NOTCH1 NOTCH3 NPDC1 NPNT NPR1 NPY NQO1 NR2F2 NR4A1 NR4A2 NRARP NRN1 NRP2 NRXN1 NSG1 NTAN1 NTF4 NTRK2 NTS NUAK2 NUDT14 NUF2 NUP93 NUPR1 NUSAP1 NXPH4 OCIAD2 ODC1 OLFML2A OLFML2B OMD ORC6 OSR2 OTUD1 P3H2 PAFAH1B3 PALD1 PALMD PAMR1 PAWR PAX3 PAX6 PBK PCDH12 PCDH17 PCLAF PCLO PCNA PCSK1N PCSK6 PDE2A PDGFA PDGFB PDLIM1 PDLIM3 PDLIM4 PDPN PECAM1 PEG10 PENK PEPD PERP PFN1 PGM2L1 PGM5 PHACTR2 PHLDA1 PHLDA2 PHLDA3 PHOSPHO1 PI16 PIEZO2 PIK3C2G PIM3 PIMREG PITX1 PKIB PKMYT1 PKP1 PKP3 PLAAT3 PLAAT4 PLAC8 PLAC9 PLAGL1 PLAT PLAU PLAUR PLEK PLEKHN1 PLK1 PLK2 PLP1 PLP2 PLPP2 PLTP PLVAP PLXND1 PMAIP1 PMEL PMEPA1 PNOC PNP PNPLA2 POC1A PODXL POLR2J3 POSTN PPL PPP1R13L PPP1R14B PPP1R15A PPP1R16A PPP1R2 PRC1 PRCP PRDM6 PREX2 PRKAR1B PRKCB PRKCH PROCR PRR11 PRRG4 PRSS22 PRSS23 PRSS8 PRXL2A PSAT1 PSCA PSMB8 PSMB9 PSME1 PSRC1 PTGDS PTGES PTMA PTN PTPRB PTPRC PTPRE PTPRF PTPRZ1 PTTG1 PTX3 PWWP2B PXMP2 RAB11A RAB11FIP1 RAB13 RAB25 RAB38 RAC2 RACGAP1 RAD51AP1 RAMP2 RAMP3 RAP2B RAPGEF5 RARRES2 RASD1 RASGEF1B RASGRP3 RASIP1 RASL11A RASL11B RASSF6 RASSF7 RBM38 RBM47 RBP1 RBP4 RBPMS RCAN1 RCSD1 RDH10 REL RELB RELN RERG RETREG1 RGCC RGS1 RGS16 RGS2 RGS3 RGS5 RHBDL1 RHCE RHD RHEX RHOB RHOH RHOV RIPK4 RNASE1 RNASE6 RNASET2 ROBO4 ROPN1B RPS19 RPS3 RPS6KA2 RRAD RRAS RRM2 RUNDC3A RUNX1 S100A1 S100A10 S100A11 S100A13 S100A14 S100A16 S100A2 S100A4 S100A6 S100A8 S100A9 S100B S100P S1PR1 SAC3D1 SACK1A SACK1D SAMHD1 SAMSN1 SAT1 SCARA3 SCARF1 SCCPDH SCEL SCGB2A1 SCGB3A1 SCN7A SCN9A SDC1 SDC4 SELENOP SEMA3C SEMA3D SEMA5B SEMA6A SEMA6B SERPINB1 SERPINB2 SERPINB5 SERPINE2 SERPINI1 SERTAD1 SFN SFRP1 SFRP2 SFRP4 SGCG SGK1 SGO1 SGO2 SH2D2A SH2D3A SH2D3C SH3BGRL3 SH3BP5 SH3GLB2 SHANK3 SHC1 SHCBP1 SHE SHTN1 SINHCAF SIRPA SKA3 SKAP1 SKAP2 SLA SLC12A2 SLC15A3 SLC18A2 SLC20A1 SLC24A5 SLC25A26 SLC25A37 SLC25A5 SLC2A1 SLC2A3 SLC34A2 SLC35F1 SLC38A1 SLC38A11 SLC39A2 SLC3A2 SLC43A2 SLC43A3 SLC4A1 SLC67A1 SLC6A15 SLC75A1 SLC7A8 SLC8A1 SLCO2B1 SLCO3A1 SLCO4A1 SLITRK2 SLITRK6 SLMAP SLPI SMAD1 SMAGP SMC2 SMC4 SMIM22 SMIM5 SMTN SNCA SNCG SNRK SOCS1 SOCS2 SOCS3 SOD2 SOD3 SORBS1 SORBS2 SOX10 SOX15 SOX17 SOX18 SOX2 SOX6 SOX7 SOX9 SP5 SPARCL1 SPC24 SPC25 SPI1 SPINT1 SPINT2 SPNS2 SPON2 SPP1 SPRR1B SPRR2A SPRR3 SPRY1 SPTBN1 SQSTM1 SRGN ST14 ST3GAL4 ST6GALNAC1 ST8SIA6 STAB1 STAP2 STARD10 STC1 STEAP4 STING1 STMN1 STON2 STX11 STX3 STXBP6 SUCO SULT1C4 SULT1E1 SULT2B1 SUN2 SVIP SVOPL SYNE2 SYNGR2 SYNPO2 SYNPR SYT1 SYT8 SYTL1 SYTL2 SYTL3 TAC1 TACC1 TACC2 TACC3 TACSTD2 TAGAP TAGLN TAGLN2 TAL1 TBX1 TCF15 TCF7L1 TCIM TECR TEK TESC TFAP2A TFAP2C TFPI TGFB1 TGFBR2 TGFBR3 TGM2 THBD THBS4 THEMIS2 THOC3 THSD7A TIE1 TIMP3 TINAGL1 TINCR TIPARP TIPE1 TK1 TKT TM4SF1 TM4SF18 TMEM100 TMEM123 TMEM156 TMEM176A TMEM176B TMEM238 TMEM255B TMEM40 TMEM54 TMEM88 TMOD1 TMPRSS4 TMSB10 TMSB15A TMSB4X TNC TNF TNFAIP3 TNFAIP6 TNFAIP8 TNFRSF10B TNFRSF12A TNFRSF14 TNFRSF18 TNFRSF1B TNFRSF4 TNFSF10 TNFSF14 TNMD TNNT1 TNNT3 TNXB TOP2A TP53I11 TP63 TPD52 TPD52L1 TPM1 TPM2 TPPP3 TPSAB1 TPSB2 TPX2 TRAPPC6A TRIM29 TRIM36 TRIP13 TRMT9B TRNP1 TROAP TRPC6 TRPM1 TRPM3 TSPAN11 TSPAN12 TSPAN14 TSPAN15 TSPAN18 TSPAN5 TSTD1 TTC9 TTK TTYH1 TUBA1A TUBA1B TUBA1C TUBA4A TUBB TUBB2A TUBB2B TUBB4B TUBB6 TXNIP TYMP TYMS TYR TYROBP TYRP1 UACA UBALD2 UBE2C UBE2L6 UBE2S UBE2T UCHL1 UCP2 UNC93B1 UPK1B UPK2 UPK3B UTRN VAMP5 VAMP8 VAV3 VEGFD VEPH1 VGLL1 VIT VSIG2 VSIG4 VSIR VSNL1 VTCN1 VWA1 VWA5A VWF WAS WEE1 WFDC2 WFS1 WIF1 WNK2 WNT10A WNT16 WNT2B WNT3 WNT4 WNT6 WNT7B WWTR1 XAGE2 XBP1 YBX3 YPEL2 ZDHHC12 ZFAND2A ZFP36 ZFP36L1 ZNF331 ZNF385D ZNF467 ZNF750 ZWINT

Column: mmc13.xlsx-17-18_PCW-Unnamed_0
Caption: Multimedia component 13
Genes (1401): A2M A4GALT ABCA8 ABCB1 ABCC9 ABCG1 ABCG2 ABHD11 ABHD5 ABI3 ABI3BP ABLIM1 ACKR1 ACKR3 ACKR4 ACTA2 ACVRL1 ADAM12 ADAM15 ADAM19 ADAMTS1 ADAMTS12 ADAMTS18 ADAMTS5 ADAMTS6 ADCY1 ADCY4 ADGRF1 ADGRF5 ADGRG6 ADGRL4 ADH1B ADIRF ADM ADM2 ADRB2 AFAP1L1 AGR2 AGRN AGTR1 AIF1 AKAP1 AKAP12 AKR1C1 AKR1C2 AKR1C3 ALDH1A1 ALDH1A3 ALDH3A1 ALOX5AP ALPL AMIGO2 ANGPT1 ANGPT2 ANGPTL1 ANGPTL7 ANKRD29 ANKRD37 ANKRD44 ANLN ANXA1 ANXA11 ANXA3 AP1S2 APCDD1 APLNR APOBEC3A APOBEC3B APOD APOE APOLD1 AQP1 AQP11 AQP3 AQP5 ARAP3 AREG ARHGAP11A ARHGAP15 ARHGAP18 ARHGAP29 ARHGDIB ARHGEF15 ARHGEF28 ARID3A ARID5B ARL15 ARL4A ARL4C ARL4D ARL6IP1 ASAP2 ASPM ASPN ATAD2 ATF3 ATP11A ATP1B1 ATP1B3 AURKA AURKB B4GALT5 BAG1 BAG3 BAIAP2 BAMBI BATF BBLN BCAM BCAS1 BCL6B BEX2 BEX5 BHLHE40 BIRC5 BLMH BLNK BMP3 BMPR2 BNIP3 BST2 BTG2 BTNL9 BUB1 C11orf96 C19orf33 C1QA C1QB C1QC C1QTNF3 C1orf115 C1orf116 C1orf162 C1orf54 C21orf58 C2CD4B C3 C5AR1 C6orf132 CA12 CA2 CACNA1H CADM1 CALCRL CALML3 CALML5 CAMK2N1 CAPNS2 CAPS CARD10 CARD16 CAV1 CAV2 CAVIN2 CCDC102B CCDC141 CCDC3 CCDC34 CCDC80 CCL2 CCL21 CCL22 CCL26 CCL3 CCL4 CCM2L CCN1 CCN2 CCNA2 CCNB1 CCNB2 CCND1 CCR7 CD14 CD163 CD200 CD34 CD37 CD48 CD53 CD55 CD68 CD74 CD82 CD83 CD93 CDA CDC20 CDC34 CDCA3 CDCA5 CDH2 CDH3 CDH5 CDK1 CDKN1A CDKN1C CDKN2A CDKN2B CDKN3 CDT1 CEACAM7 CEBPD CENPA CENPE CENPF CENPH CENPK CENPU CENPW CEP55 CFH CFLAR CGNL1 CHL1 CHN1 CHRM3 CITED2 CITED4 CKAP2 CKAP2L CKS1B CKS2 CLCA2 CLCA4 CLCF1 CLDN1 CLDN11 CLDN12 CLDN4 CLDN5 CLDN7 CLEC14A CLEC2B CLEC3B CLIC5 CLSPN CLU CMTM8 COBLL1 COCH COL11A1 COL15A1 COL17A1 COL18A1 COL3A1 COL4A1 COL4A2 COL4A3 COL4A4 COL4A5 COL4A6 COL5A3 COL7A1 COL8A2 COL9A1 COL9A3 CORO1A COTL1 COX4I2 COXFA4L2 COXFA4L3 CP CPEB4 CPM CPNE5 CPVL CRB3 CREG2 CRIM1 CRIP2 CRISPLD2 CRLF1 CRMP1 CRTAC1 CRYAB CRYBB2 CRYBG1 CRYGD CRYGS CSF1R CSF2RA CSGALNACT1 CSKMT CSRP2 CSTA CTHRC1 CTNND1 CTSB CTSC CTSL CTSS CTSV CXADR CXCL1 CXCL11 CXCL12 CXCL13 CXCL14 CXCL17 CXCL2 CXCL3 CXCL8 CXCR4 CXXC5 CYB5A CYP1B1 CYP26A1 CYSLTR2 CYTH3 CYTIP CYTL1 CYYR1 DAPL1 DAPP1 DBI DCXR DDIT3 DDIT4 DEFB1 DENND11 DENND2C DENND3 DEPDC1 DEPP1 DGKH DGKI DHCR24 DHRS9 DIAPH3 DIO2 DIPK2B DLGAP1 DLGAP5 DLK1 DLL1 DLL4 DMRTA2 DNAJA1 DNAJA4 DNAJB1 DNAJB11 DNAJB4 DNAJB9 DNASE1L3 DOCK9 DPT DPYSL3 DSC2 DSC3 DSG1 DSG2 DSG3 DSP DST DUSP1 DUSP11 DUSP12 DUSP14 DUSP15 DUSP2 DUSP4 DUSP5 DUSP6 DYNC1I1 DYSF E2F1 EBF1 ECE1 ECM1 ECRG4 ECSCR ECT2 EDN1 EDN2 EDN3 EDNRB EFCAB14 EFNA1 EFNB2 EFR3B EGFL6 EGFL7 EGLN3 EGR1 EHD4 EHF EIF2B5 ELF3 ELFN1 ELK3 ELN ELOVL7 ELP4 EMCN EMILIN2 EML1 EMP1 ENG ENO1 ENO3 ENPP1 ENTPD1 EPAS1 EPHA2 EPHB6 EPHX1 EPS8 EPSTI1 ERICH5 ERN1 ESAM ESCO2 ETS1 EVA1C EVPL EXOC3L1 EZR F2R F3 FA2H FABP4 FABP5 FAM13C FAM162A FAM162B FAM180A FAM241A FAM3D FAM89A FBLN1 FBP1 FBXO32 FBXO5 FCER1A FCER1G FCGR2A FGD5 FGD6 FGF7 FGFBP1 FGFR2 FGL2 FIBIN FILIP1 FILIP1L FJX1 FKBP4 FKBP5 FLI1 FLRT3 FLT1 FLT4 FMN1 FN1 FNDC3A FOLH1 FOS FOSB FOSL1 FOSL2 FOXC1 FOXF2 FOXM1 FOXQ1 FRMD6 FRY FRZB FST FUT1 FXYD3 FZD4 G0S2 GADD45B GADD45G GALNT15 GALNT18 GALNT3 GAS1 GAS2L3 GASK1B GBP4 GCHFR GCLM GDF15 GEM GFRA2 GGH GGT5 GIMAP1 GIMAP4 GIMAP6 GIMAP7 GIMAP8 GJA3 GJA4 GJB2 GJB6 GLIPR1 GLRX GLRX5 GLUL GMFG GNA15 GNAI2 GNG11 GNG4 GNPTAB GOLM1 GPAT3 GPC3 GPER1 GPM6B GPNMB GPR137B GPR183 GPR4 GPR65 GPRC5A GPRC5B GPRC5C GPX2 GPX3 GRAP GREM2 GRP GSN GTSE1 GUCY1A2 GUCY1B1 H1-5 H2AJ H2AX H2AZ1 H4C3 HAPLN1 HBA1 HBA2 HBB HBEGF HBG2 HCAR2 HCAR3 HCST HEBP2 HEG1 HELLS HERPUD1 HES1 HES2 HES4 HES5 HEY1 HEY2 HGF HHEX HIC1 HIGD1B HIPK2 HJURP HLA-B HLA-C HLA-DPA1 HLA-DPB1 HLA-DQA1 HLA-DQB1 HLA-DRA HLA-DRB1 HLA-E HLX HMGB2 HMGB3 HMGN2 HMMR HMOX1 HOPX HOXD1 HPGD HPGDS HS3ST6 HSP90B1 HSPA12B HSPA1A HSPA1B HSPA5 HSPA6 HSPA8 HSPB1 HSPB2 HSPB3 HSPD1 HSPE1 HSPG2 HSPH1 HTRA3 HYAL2 ICA1 ICAM1 ICAM2 ID1 ID2 ID3 ID4 IER2 IER3 IER5 IER5L IFI27 IFI6 IFRD1 IFT25 IGF1 IGFBP2 IGFBP3 IGFBP4 IGFBP5 IGFBP6 IGFBP7 IKZF1 IKZF2 IL10RA IL18 IL18R1 IL1A IL1B IL1R1 IL1RN IL23A IL32 IL3RA IL4R IL6 INHBA INPP5D INSIG1 INSR IRAG1 IRAK2 IRF2BPL IRF6 IRF8 ISG15 ISG20 ITGA1 ITGA11 ITGA5 ITGA6 ITGA9 ITGB2 ITGBL1 ITIH5 ITM2A ITPRIP IVL IVNS1ABP JAG1 JAG2 JAM2 JCAD JUN JUNB JUP KANK3 KAZN KCNE3 KCNE4 KCNJ2 KCNJ8 KCNK6 KCNMA1 KCNQ1 KDM4B KDR KERA KIAA1217 KIF11 KIF15 KIF18A KIF20B KIF21A KIF23 KIF2C KIF4A KIFC1 KIT KITLG KLF10 KLF2 KLF4 KLF5 KLF6 KLK11 KNL1 KNSTRN KPNA2 KREMEN2 KRT12 KRT13 KRT14 KRT15 KRT16 KRT17 KRT18 KRT19 KRT24 KRT3 KRT4 KRT5 KRT6A KRT7 KRT8 KRT81 LAD1 LAMA1 LAMA3 LAMA4 LAMA5 LAMP5 LANCL2 LAPTM5 LCN2 LCP1 LCP2 LEF1 LEPR LGALS1 LGALS12 LGALS13 LGALS3 LGALS3BP LGALS7 LGALS9 LGALSL LIFR LIMS2 LIPH LMCD1 LMNB1 LMO2 LMO4 LMO7 LPAR6 LPCAT2 LRATD1 LRP8 LRRC32 LRRC8A LRRFIP1 LRRN3 LSP1 LST1 LTBP1 LUZP2 LXN LY6D LY6E LYN LYPD2 LYPD3 LYPD6B LYVE1 LYZ MAB21L1 MACC1 MAD2L1 MAF MAFB MAFF MAL MAL2 MALL MANF MAP1B MAP3K8 MAPRE2 MARK2 MATN4 MCAM MCF2L MECOM MEDAG MEF2C MEIS2 MELK METRN METRNL MFAP5 MFNG MFSD12 MFSD2A MGARP MGAT4C MGP MGST1 MIDN MIS18BP1 MITF MKI67 MMD MMP10 MMP3 MMRN1 MMRN2 MND1 MNDA MOXD1 MPZL2 MRC1 MRPL18 MRPS6 MS4A6A MS4A7 MSI2 MSLN MSMB MSN MT-CO1 MT1A MT1E MT1G MT1M MT1X MT2A MTSS1 MTUS1 MUC1 MUC15 MX1 MXD1 MXD3 MYBL2 MYC MYCN MYCT1 MYH14 MYH9 MYL11 MYL9 MYLIP MYO10 MYO6 MYOC NAV2 NBEAL2 NBL1 NCAM1 NCAPD2 NCAPG NCF4 NCOA7 NDC80 NDNF NDRG1 NDRG2 NECTIN1 NECTIN4 NEDD9 NEK2 NES NFKBIA NFKBID NFKBIZ NHERF2 NIBAN2 NID2 NKAIN4 NLRC3 NME6 NNMT NOS3 NOSTRIN NOTCH1 NOTCH3 NOTCH4 NOVA2 NOX4 NPDC1 NPR1 NPR3 NQO1 NR1D1 NR2F1 NR2F2 NR4A1 NR4A2 NRARP NRL NRP1 NRP2 NTM NTN1 NTS NUAK2 NUF2 NUPR1 NUSAP1 OAS1 OCLN ODC1 OGFRL1 OLFM1 OLFM2 OLFML2B ORC6 OSR1 OSR2 OVOL1 P2RY14 P3H2 PALMD PAMR1 PARD6B PAX6 PBK PCDH1 PCDH12 PCDH17 PCDH7 PCDHGA12 PCLAF PCOLCE PCOLCE2 PCP4 PCSK1N PDE4B PDGFA PDGFB PDGFRL PDK4 PDLIM1 PDLIM3 PDLIM5 PECAM1 PEG10 PEG3 PENK PERP PGK1 PHLDA1 PHLDA2 PHLDA3 PIEZO2 PIM1 PIM3 PIMREG PKIB PKP1 PLA2G2A PLAAT3 PLAAT4 PLAC9 PLAT PLAU PLAUR PLCE1 PLCG2 PLD4 PLEK PLIN2 PLK1 PLK2 PLLP PLOD2 PLP1 PLPP3 PLTP PLVAP PLXDC1 PLXDC2 PLXND1 PMAIP1 PMEPA1 PNP PODXL POF1B POLR1F POLR2A POLR2J3 PON2 POSTN POU2F2 PPDPF PPL PPP1R14A PPP1R15A PPP1R16B PRC1 PRCP PRDM1 PRDM11 PRDM12 PREX1 PREX2 PRKCB PRKCH PROCR PROM2 PROX1 PRPF31 PRPF40A PRR11 PRRG4 PRSS22 PRSS35 PSAT1 PSCA PSMB9 PSRC1 PTGDS PTGER2 PTGER4 PTGS2 PTN PTP4A3 PTPN13 PTPN2 PTPN7 PTPRB PTPRC PTPRE PTPRG PTPRZ1 PTTG1 PTX3 PXN PYGL QPCT RAB11FIP1 RAB25 RAC2 RACGAP1 RAD51AP1 RAMP2 RAMP3 RAP2B RAPGEF1 RAPGEF4 RAPGEF5 RARB RARRES1 RARRES2 RASAL2 RASD1 RASGRF2 RASGRP3 RASSF4 RASSF6 RB1 RBM47 RBP1 RBP7 RCAN1 RELN RERG RETREG1 RFTN1 RGCC RGS1 RGS16 RGS2 RGS21 RGS22 RGS3 RGS5 RHOB RHOBTB3 RHOJ RHOU RHOV RNASE1 RND3 RNF115 RNF39 ROBO4 RORA RP1 RRAD RRM2 RUNX3 S100A11 S100A14 S100A16 S100A2 S100A4 S100A6 S100A8 S100A9 S100B S1PR1 SAA1 SACK1A SAMHD1 SAMSN1 SAT1 SCARF1 SCCPDH SCEL SCGB2A1 SCGB3A1 SCIN SCN3B SCNN1A SDC1 SDCBP2 SDF2L1 SEC14L1 SELE SELENOP SEMA3C SEMA3E SEMA3G SEMA4A SERPINB1 SERPINB11 SERPINB12 SERPINB2 SERPINB5 SERPINE2 SERTAD1 SFN SFRP2 SFRP4 SGCG SGIP1 SGK1 SGO1 SGO2 SH2D3C SH3GLB2 SHANK3 SHCBP1 SHE SIPA1L2 SIX3 SLC12A2 SLC16A14 SLC16A3 SLC16A6 SLC18A2 SLC1A4 SLC20A1 SLC25A37 SLC2A1 SLC2A11 SLC2A12 SLC2A3 SLC30A1 SLC38A11 SLC39A8 SLC40A1 SLC45A4 SLC5A3 SLC60A1 SLC7A1 SLC7A11 SLC7A2 SLC7A5 SLC7A8 SLC8A1 SLCO2B1 SLCO3A1 SLFN5 SLPI SMAD6 SMAD7 SMAGP SMC2 SMC4 SMIM5 SNCA SNCG SNRK SOCS2 SOCS3 SOD2 SOD3 SORBS1 SORBS2 SORT1 SOS1 SOX11 SOX15 SOX17 SOX18 SOX2 SOX4 SOX7 SOX9 SPAG5 SPARCL1 SPC25 SPDL1 SPINK5 SPINT1 SPINT2 SPN SPOCK1 SPOCK2 SPON2 SPP1 SPRR1B SPRR2A SPRR3 SPRY1 SPRY4 SPSB1 SPTBN1 SQLE SQSTM1 SRGN SSTR2 SSX2IP ST14 ST3GAL4 ST8SIA6 STAB1 STARD13 STARD8 STC1 STC2 STEAP4 STING1 STMN1 STOM STRA6 STXBP1 STXBP6 SUCO SUGCT SULF1 SULT2B1 SYNE2 SYNJ2 SYNM SYT1 SYT8 SYTL1 TACC2 TACC3 TACSTD2 TAGLN TAL1 TBX1 TBX3 TBXA2R TC2N TCEAL2 TCEAL7 TCF15 TCIM TEK TENT5A TESC TFAP2A TFAP2B TFF3 TFPI TFPI2 TGFBR2 TGFBR3 TGM2 THBD THBS4 THSD1 THSD7A THY1 TIAM1 TIE1 TIMP1 TIMP3 TINAGL1 TINCR TIPARP TJP1 TK1 TKT TKTL1 TLR4 TM4SF1 TM4SF18 TM7SF2 TMC7 TMCC3 TMEM123 TMEM140 TMEM154 TMEM156 TMEM176B TMEM178A TMEM204 TMEM238 TMEM273 TMEM40 TMEM45A TMEM88 TMPRSS11D TMPRSS4 TMSB10 TMSB15A TMSB4X TNF TNFAIP3 TNFAIP6 TNFAIP8 TNFRSF12A TNFRSF1B TNFRSF21 TNFSF10 TNFSF13B TNFSF15 TNNT3 TNXB TOP2A TPD52 TPD52L1 TPM1 TPPP3 TPX2 TRAK1 TRH TRIB3 TRIL TRIM29 TRIM36 TROAP TRPC6 TRPM3 TSC22D1 TSPAN1 TSPAN11 TSPAN12 TSPAN13 TSPAN14 TSPAN2 TSTD1 TTC9 TTK TTN TTR TTYH1 TUBA1A TUBA1B TUBA1C TUBA4A TUBB TUBB1 TUBB4B TXNIP TXNRD1 TYMS TYROBP UACA UBB UBC UBE2C UBE2D2 UBE2K UBE2S UBE2T UBR4 UCP2 UNC5B UPK1B USHBP1 USPL1 UTRN VAMP5 VAMP8 VASH1 VEGFC VIT VMO1 VSIR VSNL1 VWA1 VWF WAS WDFY2 WIF1 WNK2 WNT10A WNT16 WNT3 WWTR1 XAF1 XBP1 YPEL2 ZBTB7A ZC3H12A ZEB2 ZFAND2A ZFP36 ZFP36L1 ZFP36L2 ZKSCAN1 ZNF215 ZNF366 ZNF503 ZNF536 ZNF750 ZWINT
